Paper: PMC11960187
Source: Rummagene, which extracts columns of genes from supplementary tables. Genes are given as human symbols even where the study used another organism, and not in the table's order.

Column: sj-xlsx-7-iji-10.1177_03946320251324401.xlsx-Venn_overlap_analysis-Only_COADREAD
Genes (445): SERPINB3 HTR2C ZNF750 H1-5 MUC6 SLC7A5 GOLGA6L2 MSX1 KLC3 CLDN1 MEIOSIN TESC SP9 IPO4 CDH3 TMEM40 PRDM13 PRSS41 UPK2 GJA3 GPRC6A PLA2G3 SERPINA4 KRT35 MAGEC1 TH PRB1 SIM2 IGFL3 MMP13 TCP11 TCF24 C19orf81 VTCN1 WNT7B MAPK15 NKD1 MSX2 PTF1A CPA4 MYBPHL KRT74 CKMT2 NPSR1 SMIM36 CCDC198 HCRT SPZ1 MROH9 CCDC33 ANKRD33 TACSTD2 SPRR3 VWA2 CLDN18 KLK5 WT1 LCE1E EVX1 SH3TC2 BTBD16 ASCL2 MAGEA12 PRSS33 C6orf15 TBX20 SPTBN2 MAGEA6 OR52K1 PRR9 RPS10 TYR SLC6A20 BEST3 CACNG8 H4C3 TCN1 H2AC21 CYP2W1 MLXIPL DMBX1 CLEC5A CEL SLC35D3 ADAMTS20 KLK11 HES7 CA5A KLK6 SFTA2 MAT1A H3C12 PADI3 LRRC36 CATSPERQ DPEP1 C1orf105 SPRR1A MYADML2 C9orf57 FOXL2NB SOX14 C1QTNF5 GRIN2D ERVV-2 KLHL35 LRRN4 IGF2BP3 GJB4 FAP CTHRC1 PRR7 MUC16 RAB5IF HOXC11 DCSTAMP ANKRD18B XAGE2 RHPN1 CA9 PAGE1 DDX53 COL7A1 MUC19 ADAMTS12 FOXI3 CSAG1 C5orf46 SLAMF9 AKR1C4 H2AC4 RGR LY6G6F-LY6G6D TBX15 CCN6 TLX3 TRIM72 CST5 SRXN1 RNF182 STPG4 GAD1 LY6G6F MAGEA9B IGFL4 KRT6C MT4 NPFFR1 LIN28A TAS2R30 SMKR1 BHLHA9 IRX3 MMP8 TTC29 TNNI3 PABPC1L CALML3 NME2 ALKAL1 RHBG KLK8 OR6A2 MMP20 FOXL2 PBOV1 CITED1 GSX1 UBD RNF225 CLDN2 CORIN MMP1 MAGEC2 MAGEB2 SPRR2A DSC3 SHISA2 PRSS22 AKR1C8 HCAR1 SERPINB7 F7 STRA6 LARGE2 PSORS1C2 EPHA8 PRSS2 DMP1 SLCO1A2 EVA1A CD200R1L SERPINA7 FZD10 SPTBN5 MAGEA10 KISS1R SERPINB4 GNGT1 SLCO1B3 CPN1 WDR72 NKPD1 TNS4 HBZ LY6G6C SPRR1B C17orf78 PRSS56 CST1 AFP KRT37 SBSN FEZF1 CBY2 POU6F2 GREP1 CHST4 KRT32 BLACAT1 SOX1 ABCA12 VGLL1 NKX2-1 PAH AQP2 TGFBI APOA2 CSTL1 MYEOV KRT16 RPTN TMPRSS13 CDC42EP2 STRIT1 FOXG1 LIN28B PLEKHN1 RNF113B COL11A1 DMRT3 ARHGAP40 H2BC10 COL9A3 FEZF2 NMUR2 KRTAP3-1 NOTUM LY6D C2CD4A CTAG2 FGG FOLR1 NTMT2 KRT6B EGFL6 MIOX ADAM12 REG3A HOXC13 KRTAP3-2 VAX1 EN2 SH2D5 ATP6V0A4 HBG2 PRB2 PNPLA3 DUSP9 TRIM29 WFDC10A KLK10 KISS1 MCIDAS HS6ST2 SLC13A3 KRT6A KRT17 CSAG3 SPATA12 IGFL2 DRD2 NXPH1 ACTBL2 MAGEB17 ATG9B LHX5 SLCO4A1 SIX1 SLC22A11 HAGHL ISM2 USP26 COL10A1 ZIC2 GFY IGFBP1 SAGE1 DUSP4 HABP2 ONECUT3 IGFL1 GABRP IVL LEMD1 DHRS2 KLRG2 CCNP LY6G6D KRT34 SERPINB5 MAGEA11 PRSS1 GRIN2B H2AC16 AHSG TRIM71 ACAN ELF5 ETV4 EPOP IRX5 CAMKV IFITM5 MAGEA1 FGL1 KRTAP5-4 WIF1 STYXL2 OTX1 AKAP4 KRT31 H4C13 H1-4 DMRTA2 CHRND TMEM74B KLK7 SLC26A9 ANXA10 LPO H4C2 KRT75 KRT38 TBX5 MAGEA4 DKK4 DLX3 NKD2 KRT23 TRIB3 CLPSL2 HOXC12 EPHX4 FGB CCNO DLX6 SFRP4 ZNF280A GRK1 MMP11 MMP7 SPRR2E H2AC12 LHFPL7 RP1 LHX1 KRT7 C8orf74 ABCC2 SPRR2D RIPPLY3 CPB2 PAX3 KRT83 IGF2BP1 SLC4A11 H4C4 CBX2 SPDYC DDN VENTX PRR36 SALL3 NANOS3 RNF183 WNT2 ASCL5 H3C11 PIWIL1 FOXQ1 EPYC TLX1 SP8 ALDH3B2 PGGHG CEMIP MUC15 HTR1D SAA4 TMPRSS5 STK31 KRT80 CT83 SLCO1B1 CPNE7 CA6 MAGEA3 SULT2B1 ZNF556 CIMIP2C SUPT4H1 SEC14L4 NKX2-8 KIF26B CLDN14 GRHL3 DSG3 MUCL3 SIX3 CST2 SP5 ZNF716 NEUROG2 H2BC3 PAX7 TFAP2A DMRT1 MDFI FAM9A GATA4 CGREF1 SERPINB2 UNC93A AQP5 MUC21 GJB5 PKP1 PDX1 SALL4 HBQ1 MCEMP1 GBX2 CALB1 CACNG4

Column: sj-xlsx-7-iji-10.1177_03946320251324401.xlsx-Venn_overlap_analysis-Only_Prognostic_gene
Genes (1552): CHEK1 ING5 PTPN18 SLC44A3 ZBTB7C CADM3 SLC39A14 RSPRY1 GAN GRIN3B ZNF180 ADAMTSL2 PDE4C AUNIP MYO15A PPP1R26 ABCB10 ASAH1 SLC29A4 HBS1L KBTBD11 TFB1M GALNT7 C4orf46 NMUR1 GNB2 BRCA2 TMEM252 ZNF410 CCDC117 PCED1A EI24 LRRC8D F5 SURF2 SYT3 TLCD5 TRNT1 BMP2K KIAA0825 TMEM270 RIC8B CAMKK1 SEC24A GRID2IP RAPGEF6 RELCH ZNF266 UBE2D2 RHOG KRTAP5-1 STMN1 PRPSAP1 TSPAN14 GOT2 CKAP2 TMED5 SLC13A2 PDE8A DAPK1 ENDOV CENPE GSTM4 SLC30A6 RANBP1 FAR2 TMEM204 ZNF717 PCDH9 OLAH ZNF587B SAYSD1 TUBB2B DSC2 MICALL2 UBE4A RFC1 CDK10 TCEANC2 CCT6B LBR NPDC1 CHRNA1 GSR CPT2 INAFM1 PDPK1 MYO1D RTBDN DKKL1 AKAP5 CISD2 GSTCD ATP2A1 DSG2 MMD ANKZF1 TMEM123 STRIP1 CCDC24 NANOS1 HDC C2CD5 H2BC6 RDH16 RHOD RARS1 FJX1 SLC30A7 TOPBP1 CYP46A1 AGFG1 TAF1B CDC27 GCM1 DENND6B SDAD1 CCNI APOE CBX7 ADAM8 SMURF2 PDCD6IP AGAP9 DHFR CCDC134 NUP153 AFF1 DOCK7 EFTUD2 GNL3 FZD3 ATP6AP1 BOLA2-SMG1P6 CNOT10 CLK3 MFN1 ZBED2 CDC42SE2 ALDOB ODAD1 CDKN1B CHST12 ALG6 USP48 SIAE CNOT1 MAP7 TMEM44 LBX2 FARS2 PGM2 PSMD12 IL1RAPL1 WBP1 PUM1 MRPL39 AMBP GPX3 RPUSD4 ATP8A1 TIGD2 CYB5R4 DCT ZNF585A NSF SOCS6 ZFYVE27 KPNA4 ROCK2 RC3H1 TMEM86B LCORL SELENBP1 H4C8 TAMM41 DHX15 PIP5KL1 CCNF SCYL2 CACNA1D TPP2 MGP POLG2 SYCE2 DENND4B COLGALT2 PSD BRCA1 ZNF346 ODAD3 MSANTD1 PLAGL2 LMAN1 MSH6 CFAP410 SSR1 NT5DC1 ZNF684 PROCA1 PIANP NAT2 DHRS7 ERFL ADAM11 RGS9BP MYCBP STK32C AP1AR APOBR PEX7 ITLN1 SLX9 YEATS4 DCST2 ADGRL3 ARV1 REG4 TMA7 PSMB9 HARS2 FOXD3 PI4K2B YRDC ACTR1B PDSS2 MS4A1 SHLD2 FAM117B PRDM16 KREMEN2 HSPB1 EEIG1 EPHX3 HSD3B7 PWWP2B TBX6 ALOX12 VDAC1 ZNF133 RGS3 PERM1 UBE2K ARMH4 MRPS22 EGFL7 ABHD6 GCDH SLC4A3 SREBF2 HCFC1R1 TAGLN EXOSC10 LRCH4 NGLY1 PLCB4 SNAI1 ZFYVE16 STIM2 NEDD9 TTLL13 TMEM221 KTI12 TMEM106A NUS1 GSPT1 ARFIP1 CYB5R5 TPM3 TMUB1 CNPY3 F2RL2 KATNBL1 SRSF3 PHF2 TNIP3 RBM7 DPY19L3 SYTL2 ZBTB48 CNOT7 SHISA4 CNEP1R1 SHOC2 PUS7L SLC10A7 SLC35A3 SOCS4 CHCHD4 USP45 PNMA5 ART5 EFNA2 NUMBL RASA4B YWHAQ PPARGC1B CFL1 SH3D19 DYM TMEM88 CLMB ANKRD39 DCUN1D1 CSNK1G3 CEPT1 LAP3 GRPEL1 TMEM59L FBXL4 KNDC1 MECOM DCTN6 SUZ12 FOXD2 HOPX ZNF335 STT3B EEF2KMT ATF5 ZFP69B CPA3 GJB6 MYB ERLIN2 ADM5 HSD11B1L TPCN1 EEIG2 DNA2 UTP18 LNP1 ANAPC2 BCL6 ZNF112 UBTD1 PSMB2 MCCC2 DDX52 MIPEP MARVELD1 CLNK RNF138 CLK2 PDLIM5 FBXO15 DENND6A PLCH2 RNF113A NALCN PNPLA4 DHX33 TAF9 PSAP DHX40 NOXA1 LCAT TRDMT1 HOXD12 KIF3B MRPL58 C1orf35 SENP8 TTC16 RNFT1 CAMTA1 SKOR1 CERCAM SLC2A9 PLCH1 BBS2 HSPA12A POU2AF1 ASIC3 TSPAN11 CHAF1B RSBN1 METRNL PDIK1L CIMIP5 CEP135 APPBP2 BRCC3 NUDCD2 VPS9D1 SMCO2 SUCLG1 ADAMTS10 PRKD3 REXO2 TOMM22 MEOX2 CENPC ERCC4 PARM1 FUT4 FBXO22 UBXN10 MTARC1 HLX SLC39A8 ATOH1 TCF20 ATP10B EDEM1 KLF17 GIPC2 MID2 ZNF703 C3orf38 TRMT61B SMAD1 BLZF1 FLNA UGT8 SPINK4 TTC39B MAP4K3 C1QTNF4 NOP14 KCTD3 GLCE C1orf198 PRKCI METTL8 TTC38 HS2ST1 GAB1 NUDT21 ADAMTS13 CRIP2 INTS10 GPR179 ATG7 RBL1 ANO10 LMOD1 USP31 ACTC1 SUCLG2 HSPA9 TRA2B HNRNPH1 MOSPD3 CCDC62 SLC4A7 UBA2 KCTD20 FAM110D SLAMF7 SIPA1 VSIG10L POP1 SPRN TAS1R1 TOP2B PGM5 VMP1 MSI2 RGS13 HARS1 HHIP LYLDT1 UBA6 SLC25A33 LYSMD3 M1AP ZBTB38 TUBB1 ARL4C DPY19L1 RFFL FASTK GSTO2 ZNF385A NBN RPL3L SLC7A3 MAN2A1 DDX21 VPS35 CCNA2 ARL4D PIGW ARHGAP5 VPS37D POR GK5 CMTR2 HEPACAM2 ECHDC1 SHOX MFAP3 PIGA ZZZ3 HEY1 CLOCK ANKRD24 PIGF SMAD9 KIAA0319L XRCC6 SANBR INSC NCAPD3 FAM177B TMEM205 GNB1L RABL2B RPS6KA5 DPP7 TMEM220 METTL16 PPA2 XPO7 LIMK1 SAXO4 STAC3 MRPL11 MRPL19 PTPRN DYRK2 FKBP8 ALPG CCAR2 TLX2 ACER3 LRBA SELENOI ZMPSTE24 ZNF513 WNT10B SRSF1 TRAP1 CERS6 CRACR2B COMMD8 KIF2A RAD50 EARS2 DTX1 ZNF644 PANK3 TTC12 B3GNT6 HIGD1A LRRC40 SMIM12 SEPTIN5 ASF1B GPR141 H2AC14 POFUT4 ZNF358 ADSS2 PRR11 PARP10 CEP41 DMC1 FCRL5 GNA13 ST6GALNAC2 DNM1 PRELP TSFM PCMT1 LIMK2 USF2 CA11 BEX3 EAPP SRBD1 HSPB7 RPS6KA3 TUBA1C MACIR TLR10 CHAC2 DEPDC1 MED13 TMED4 SSBP3 AHNAK2 TM9SF3 PON3 ZNF132 CTTNBP2NL GALNT3 ADAMTS4 TTK PPP1R3F HOOK1 LETM1 EPHA6 BTLA GOT1 NCS1 GDI1 RNASE1 SPOCD1 HOXD13 PCGF1 ATPSCKMT FASTKD1 C17orf58 ZNF385C DCP1A PRPF38A UQCRFS1 ALG1 GBP1 RAMP1 CSDE1 CHD1 GBGT1 NUDT4 USP24 ZNF26 DEK NEK8 FDFT1 MMP23B PRICKLE4 PHAX EIF3I MUL1 MAN1A1 FRYL ATL2 RSPH14 PACRGL NAT1 JDP2 TNPO1 EIF2B3 GPRC5A ALPP CLEC9A SPDYE3 PRPH2 ZSCAN32 C3orf62 KIF4B BTBD8 CPD VCF1 OSBPL11 OLFM2 MSH3 CAPZA1 JPT2 CCDC200 RAD54L DNAI4 ARHGAP26 VAT1L TRPV1 RBM3 MAGI3 ASCC3 GPC1 CCDC159 GALT ORC1 VANGL1 ZNF620 MFHAS1 FCHO2 THAP6 BBS7 PGGT1B PLAAT5 KRT8 NDUFAB1 CEP78 CASP6 ANKRD53 PARPBP DBP DNAJC7 ATP5F1A MARVELD2 HAUS3 KCNK15 TBC1D14 UBE2J1 USP4 ACTL10 DDIAS WTIP FAM167A SMIM45 BKGD ITGB1BP2 EID3 CBX5 CUL5 ASH2L KLF3 DEPDC1B DIABLO HOXD8 H2AC8 ZFP91 VTA1 IMPA1 MTUS1 SLC12A9 RAB3IL1 TCAIM THBS3 IFITM10 FUBP1 SNTB2 CPEB2 LMBRD2 NTN5 ZFP30 GCLM EXOC3L4 FAM161B TCHH SOWAHA N4BP2 PKP2 CATSPERB GPR132 FBXL17 MARCHF9 TIMM10B CNOT6L NOP9 ZDHHC11 CDKN3 DESI2 GNAT2 TRIM33 PTER GLDN FDX1 CHRNA6 COX7A1 DCTN4 CRAT ADGRB1 MIS18BP1 RIMKLB KNOP1 TOP2A POFUT2 FAM135A PXDC1 CXADR FANCB MYL9 BROX BCDIN3D COL6A5 LRPPRC DLAT TFB2M KPNA2 CNIH2 CIB1 ITCH OXNAD1 PPP1R14A SYAP1 PYROXD2 PAG1 ZNF649 SLITRK2 TCP1 EIF4E TSLIG3A SLC22A31 MCPH1 SFPQ SKIC3 SLC18A2 MOSPD2 GDE1 FAHD1 ZNF467 MGST2 STAU2 TEFM CAPRIN1 LDLRAD2 ARAP2 SCN3A KRTAP5-10 FASTKD3 RPGRIP1L SLC10A3 RALGDS RNF6 CCP110 PRKAR2A AP5M1 NPIPB5 ZBTB35 VDAC3 DNAAF11 IZUMO2 PMM2 SDR42E1 ZWILCH BRIP1 ZNF197 PLS1 CCNC B3GNT5 CRTC2 STKLD1 IDUA ULK3 ECT2L PDS5B SPCS1 SCARF2 MAPKAPK5 DDX46 INTS12 CCNG1 ELP3 APC2 RHOV PHF5A PCBP3 DICER1 SOX18 ANO7 GLYATL2 REP15 METTL27 CCDC68 TMOD1 BIRC2 MRS2 GPR180 TRIM37 DAZAP1 TRIP6 RNF112 NXPE4 TIMP4 XPNPEP3 ADCY3 CEBPZ SRP68 CLCA1 EPB41L2 MAT2B OXSM ZSCAN31 GRIK5 TLCD4 TMEM165 SALL1 KBTBD8 BCL2L13 TRPA1 BEND3 CRYAB CDC25A PGPEP1 CALCOCO2 RNF215 ACSBG1 TUBA1B UBXN2A MCOLN1 ERI1 TMEM191C CEACAM5 ZNF771 ARHGAP18 METTL25B FDCSP PCDHB7 PALB2 ZYG11B CCBE1 VAT1 CERS3 CNN1 ZNF654 NPEPPS FBXL15 RBM15 SERTAD4 RILPL1 TMEM121 ARL8A ZFP62 CSRP2 TPMT MT-ATP8 YJEFN3 ZW10 SCAMP1 PRKRIP1 PDS5A DCAF12L2 KDM1B NFKB2 MCM6 SLC16A8 DNASE1L2 TOMM20 CDK5R2 CCNJL PFKFB1 ELOVL6 PPP2R2D ZNHIT3 IQANK1 BLM RGS22 SDHC UBTD2 SETD2 NUP54 INO80B METTL9 PPFIA4 PARS2 PPIL1 RAB4A YAE1 CEP20 ZNF20 USP37 PLPPR2 PHLDB3 NUDT13 TAOK1 GRM1 LRP2 EPHB2 TTF2 RCN2 SLC2A3 AHCYL1 PLEC RNF157 TNK2 HOXC4 IPMK SNRPD3 HTT ERMAP LZTS2 SMARCB1 MGST3 TCERG1 HACL1 MRPL35 CBR4 TOMM70 PEX13 AMD1 FBN2 FAM111B FNBP1L MYH14 ZSCAN5A CHST3 HIPK4 HAUS6 CARNMT1 TMEM132E RAB28 COA7 DNTTIP2 UBE2L5 CDHR2 CAPN7 POU6F1 MTNAP1 UBA3 TWF1 OSBP SEC31A ZRANB3 AVPI1 NPIPB11 MUC20 NLGN1 MYD88 MAPK12 PHACTR4 PARP6 CNOT6 ARHGEF25 KAZALD1 DCDC2B NHLRC4 NHEJ1 KCTD5 IER5L FBXO7 ADAMTSL4 BZW1 CCDC32 CD47 CLCC1 ACTR8 RHBDD2 EIF4A1 NHP2 CACNA1F FAM151B TUBA8 KCNJ14 GABRD RTL8A AGMAT HENMT1 USO1 ABCE1 MANEA PODN AIP NLRP14 NUDT18 SIMC1 SREK1IP1 DNM1L TLE6 CLINT1 EIF4A3 SEZ6L2 CNDP1 CDC6 BOD1L1 MAD2L1 DIPK1B SLC30A9 KCNJ5 SMIM33 MMUT STX1B VAMP3 STXBP5 ALPK1 SPTBN4 SGSM2 ENO3 CEBPG CILP2 CCDC136 SCARA3 NRDC LZIC TMED7 LPCAT2 INTS9 OR2AG2 PAICS APELA MACROH2A1 NPC2 PJA2 ABHD18 MRTO4 C3orf70 SLC10A5 ARL6IP4 CYP19A1 ABHD4 MRPL45 LEPROTL1 FBXO17 CLCN3 GGT6 SLCO4C1 LRRC59 CEP95 KDM3B ISYNA1 ALDH1A1 HOXB4 RAPH1 MAD1L1 HSPA13 SCP2 SHQ1 ZCWPW1 MAFA LMAN2L ZNF496 ATAD5 DCPH1 MIER2 ITIH6 TUBD1 PRRT1 SLC6A16 HOMER3 R3HCC1 CDO1 PDLIM3 NTPCR KCNJ4 DTWD2 HOXC6 RFX1 TMEM240 POLA1 GRSF1 UBE2E2 VMO1 ZNF326 IPO11 RAB3A LRFN1 DUSP18 CCDC187 SMARCD3 CHST13 SYNGR3 ARFIP2 CALML6 WDR31 EFCAB5 SERPINB8 GPRIN3 SH3TC1 SCNN1D ANXA9 ESCO2 BOK LAMC3 SCYL3 B4GALT6 CYP2E1 GEMIN5 CLTC P4HA1 KATNA1 TIGD6 COG1 CCDC149 NDC1 MC5R MED31 ASB6 PMAIP1 SLC7A6 SMLR1 CAMTA2 CRYBA4 TSPAN32 EXOG EFCAB12 OSR1 CAND1 AGPS COPS4 PLK4 RBSN ANXA3 PTBP3 PIGK ACRBP LRRC49 SUB1 POLD4 BATF FSTL3 KIF15 TTYH3 CEP70 FAR1 SLC18A1 PP2D1 SCHIP1 ZNF165 ETNK1 HOXD9 PDP2 ZCCHC10 SYDE2 TEX2 RCHY1 COLEC11 MRPL50 RAB3GAP2 SGO1 VEZF1 FNDC5 MTREX RIPOR1 GOLGA4 MRPL16 UCK1 EVI5 IBTK WNT11 ARRDC1 OSBPL9 SLC8A3 CENPO CGNL1 CPT1B UEVLD ZNF862 SLMAP TBX19 GPSM2 SH3BGR TIPE3 ABHD8 CLU PLEKHA2 DUSP16 MMAA ZNF852 ZMYM1 ADAM9 GOSR1 RUBCNL ATP5PB ARSL ITGA7 PIGN AGGF1 KCNRG ABHD1 ZNF692 WIPF3 NT5C2 TRUB1 PIP5K1C TCIM GASK1B ORAI3 DRD4 TOM1L1 PLAG1 NCKAP5L SRP9 LEKR1 ST8SIA6 PSMA5 POLR2B ZNF200 ADSL ST7L EMP2 SEC23A GEM DDX20 NFXL1 USP53 PFN2 GAS6 RP2 MEF2B ZDHHC21 TEX11 TUT4 YTHDF3 THUMPD1 NIPAL1 NSG1 ERI2 MMS19 ZNF81 SLC25A24 HES4 MED18 DLG4 TRAF4 BCAS2 RIMS3 ANKRD28 FASTKD2 KCNH3 HBA2 CORO6 RNF141 NXPE2 CBLN2 FBXO5 FOXC1 DTL NUDT15 KCND1 TRPM5 GCAT ZNF562 SRPX ITGA2 C2orf69 HMGN2 RAB11FIP4 PPIC ARFGEF3 DMXL1 ABCA5 PDLIM4 P4HA3 VPS13D MFSD2A TRAK2 MIER1 VWA5B2 FZD7 ATP8B1 RMI1 FKBP2 RAP2A COG2 MBD4 CDC45 WFDC10B NUDT17 MAN2B1 USH1G SNX14 ABCD3 CHDH KYAT3 BCAM ATG4C GNG12 SCRT1 SLAIN2 MPP2 NAA50 YBX1 KDM1A CEP128 MRPL37 PTPRU TBX1 HMGCL ZFR2 TMEM184A IDE SMAP1 SMARCE1 RYK AGBL4 GPD1L NOA1 CD302 GABRA4 ENO2 MPC1 SCARB2 KIF3A BGLAP UQCRC2 MOB3B PRNP ALG14 ZNF283 WDR97 RPAP3 EID2 EGR4 NPTX2 THOC7 ACADSB EIF2D GP6 MNMIP1 PDLIM7 TRIP10 GOLPH3L AFF4 SLC2A6 KCNIP3 SPINT1 DACT3 INTS2 CDS1 PDXDC1 PGM3 PKN2 CGRRF1 CMC1 ACOX1 COP1 NDUFB3 HPD RTL8C MICAL2 CPPED1 RPAP2 FAM50A TMEM186 RPP14 BAMBI RPL28 GFM1 CCDC47 HOMER1 RAD17 RPUSD3 SGCA SLC8B1 HNRNPAB ABCD1 STXBP4 PDSS1 ZNF214 SSX2IP LAYN MARCHF2 COX11 TXN2 TBC1D12 HOXC8 PCSK4 CUL7 BTBD19 QTMAN TBC1D13 THAP1 RFT1 SYT1 NGRN HOXD4 CAAP1 USP20 NOL11 TCAP PCM1 AOC3 MRPS31 CD101 POC1A TIMP1 PTCD3 USP1 TNKS HOATZ CPLX1 HERC3 HPSE2 NPAS1 GLMN HCN2 PATJ LRRC8B CSNK1A1 MTMR8 IFT74 SSNA1 EEA1 AGPAT1 LRRCC1 MAPK9 COQ2 SIKE1 BUB1 SNX4 TOX2 TRIM21 RAB11B ABCA7 TBC1D17 ZNF552 TMED3 GRPEL2 ZNF664 PNRC2 RAB17 NEK4 ATP6AP2 ZNF91 UBXN2B IP6K3 PYGM DDAH1 TENT5C LONRF1 CIBAR1 SNX7 FCRLB GBP5 PAXX MLANA ZFYVE1 PDE12 CYP21A2 PLA1A TACO1 RARS2 ZNF518A CBX6 TANGO6 KCTD1 ARHGAP42 ZNF607 ZNF587 ELFN1 COX4I2 TRIM2 TAOK2 SIX5 POLL CSTF3 MTMR4 JPH3 MTRES1 ADISSP QRSL1 RAB32 PRPS2 AGO1 COXFA4L2 ETF1 FAM13B ZNF823 MIEF1 NUP85 TMEM61 PCOLCE2 ZNF724 THAP12 REEP2 ATE1 TMEM87B FOCAD LMNTD2 PRKAG2 DGCR2 CDC25C LTC4S GINS4 PAQR6 APAF1 TRAPPC14 PI4K2A PAX2 RRM1 ATP5PD C11orf16 AGTPBP1 KCNC3 FIG4 RIOX2 LARS2 TMEM98 AADAT CCDC15

Column: sj-xlsx-7-iji-10.1177_03946320251324401.xlsx-Venn_overlap_analysis-Only_Immune_gene
Genes (1205): HLA-E BLNK KIR2DS5 CSF2RA PSPN ROBO3 ARRB1 MAP3K14 IL4 INSR AGTR1 NCOR2 TNFAIP3 HTR3B ARTN CXCL3 TNFSF4 CD1D SEMA4D OSM IL27 DEFB103B BDNF TOR2A S100A12 NMB SDC3 LCK DEFB136 BMPR2 FGF9 CHGB LCP2 CXCR2 ESRRB ESRRG RORB GNRHR SEMA3C PDGFRL HLA-DPB1 CETP NR1D2 FABP7 CDNF CLEC4M LCN8 CCL13 KLRC3 PRKCQ HMGB1 NR2C2 ECD PPY NFAT5 TNFSF15 DEFB130B IL12RB2 LIF CALCRL NPPC FURIN SCG2 IFITM1 CXCL16 IL1A DEFB131A KNG1 VEGFA CCK CD209 ANGPTL7 SEMA6A HLA-DQA1 HSP90AB1 PLXNB1 ADA2 PGRMC2 DEFB127 MDK UTS2B DEFB130A FOS TNC IL21R ACKR3 PDGFRB EBI3 GMFG AEN GNAI1 TGFB1 IFNA4 AR TNFRSF11A XCL2 ADIPOR2 APOD TAFA1 BMP4 ILK RFXAP CD19 CCR10 DEFB125 IL10 RAC1 VAV2 SFTPD NLRX1 NR1I2 DEFB115 TAFA5 PPARD NR2C1 TRIM22 GREM1 EED FGFR4 CTSB MLN JAK2 DEFB112 NFKBIZ MIA LBP CCL1 DHX58 ANGPTL6 HLA-DRB5 LGR4 PRLHR TNFSF12 CCL27 NDP IL26 LCN6 CCL18 SYTL1 HLA-DMB HLA-DRB4 PSMC1 CYSLTR1 APOM NCK1 NR4A1 NRG3 S1PR2 TAFA4 TAP2 PCSK1 TCHHL1 HLA-DQA2 OPRM1 HDGF SPINK5 GPI DMBT1 PSMC6 GREM2 CCR1 TYROBP NR2F2 RLN2 HNF4A BTC CKLF PLSCR1 PSMC5 BPHL NR1H3 TNFSF10 IFNA2 UNC93B1 NR3C1 VGF NR1I3 NR0B1 CBLC PAK6 FSHB ACTA1 CD86 IFNL2 TFR2 GHRHR ANGPTL3 TNFRSF1A TLR2 UMODL1 BRAF SPAG11B HTR3D GPR17 PTHLH IFNA8 HSP90AA1 FABP2 CMTM3 SEMG1 CD79B RORC CSHL1 DEFB110 PAK2 HSPA6 KLKB1 JUND COLEC10 SEMA3A S100A3 HLA-DOA FLT4 FASLG GDF7 IRF7 NCK2 HLA-F KIR3DL3 CRH TK2 EDN2 RNASE2 HTR3A OSMR ACVR2A CXCR1 CDC42 NGF IL36R GRB2 PTX3 CCL16 FLT3 GHRL RLN3 SLIT1 MPL RFXANK LGR6 CR2 IL1B FGFR2 VEGFD PSMC3 PNOC CRHR1 FGF14 OPRL1 SHC3 RSAD2 HTR3C ZC3HAV1L GALR2 PIK3R3 PTPN11 MICA CCN2 HTN3 SEPTIN7 AVPR1B BMP2 NPR1 CSF1R F2R IL37 FGF1 IL18R1 IL22RA1 PSMB8 IFIH1 GNRH1 LCN2 S100A10 TRIM5 ACVRL1 PROCR NFKBIA SLC22A17 GRN IL27RA VIP CALR BMP8B IL20RA AVPR1A ADM2 TLR8 NPPA KLRC1 HBEGF EGF PIK3CA CRIPTO3 GNLY IL1R1 RORA IL31RA SLIT2 IL36G GKN1 IGH CCR4 FGR LMBR1 IGF1 KLRK1 BPIFA3 NR4A2 IFNW1 FAM3C LIFR VIPR2 TMPRSS6 RABEP1 EDN3 JUN FPR2 NFATC4 IL17RA RXRB TLR1 FGFR1 TGFBR2 HLA-C IL33R CMTM5 S100A8 SEMA4C TNFRSF10C MTNR1B DEFB132 DEFB123 TACR1 IL1RAP ADIPOR1 IDO1 TRPC4AP IL15RA MSTN BCL3 LTF EPPIN CSK FPR1 CORT SEMA7A CHUK RAET1E NR2E3 IL17C TANK GPR33 UBXN1 CCL7 SAA1 UTS2 PSMD10 GZMB KIR3DL1 KIR2DS4 PAK3 BPIFB4 PDCD1 IL6R PPP3R1 AKT2 DEFB119 CRHR2 CCR5 GHSR GIPR PLTP FGF8 AHNAK KIR2DS3 BPIFC DEFA4 IFNA21 ELANE BST2 HLA-DRA IL17RD IFNA17 LTBP4 AKT1 IGL MAPT PGLYRP1 CREB1 NFKBIB EGFR LEFTY1 IL16 EPOR IL9 PLAUR BPIFB6 HSPA2 BRD8 IFNL1 PSMD2 KCNH2 TYMP FLT1 CCL3L1 LCN1 TNFRSF6B NPPB LEPR SEMA3D S1PR1 PIK3CG APOBEC3F TNFSF8 NFATC2 KIR2DL3 ENDOU ZAP70 CCL15 PTK2 PLAAT4 STC1 HTR3E IL7R UCN SOCS3 PPIA TMSB15B IKBKB EPGN INHBE TNFRSF13C IL6 BMP15 SEMA3E TGFB2 PMCH PSMD13 STAT1 SEMA4G NOD2 HLA-DPA1 ISG15 KIR2DL1 CD74 CSRP1 LECT2 ACO1 OAS1 CD14 SEMA4A CMTM6 CALCB CYBB SLC29A3 TNFRSF9 VAV1 CGB3 ACVR1C NFKB1 POMC TRIM27 MCHR1 KIR2DL2 SST DES PDGFA HJV KITLG S100A5 LPA CTSS PLXNB2 SDC2 HLA-G FGF10 PLCG1 TFRC CMTM8 RAC3 CGA CMKLR1 CX3CL1 OSGIN1 IL17RE ULBP3 ITGAL IL5 CGB8 AGER PRTN3 OPRK1 NR2F1 VIM CMA1 NPFF RASGRP1 CYLD SDC4 KIR2DS1 WFIKKN1 CD72 CX3CR1 IL18RAP ITK TAFA3 PDGFB FCER1G DUOX2 SBDS DEFB128 KIR2DL5A NPY RBP2 ELAVL1 NFYA IRF5 CCL11 CRLF2 CCL17 AZU1 CCL2 OPRD1 RNASE3 ACKR1 AGT GPHA2 IL3RA NR2E1 PF4V1 NTF4 CCL21 ESR1 TNFRSF25 LHCGR CD70 RXRG CXCL6 RELA IL1RN MCHR2 APOH IL32 LMBR1L AMBN DEFB114 IL20 DEFB104A NEDD4 ECPAS CARD11 PTGFR TINAGL1 BMP8A GDNF VEGFC CHGA PDYN PRKCA RAET1G CRABP1 FCN2 CD1C SFTPA2 CXCR3 IFNL3 CCR3 VCAM1 S100A16 CD3E ACVR1B NOX4 CDK4 SLC40A1 IL19 CD3D INSL6 FAM3D IL10RB MAPK3 IL3 PTGER4 CHIT1 PLXNA1 FYN CD28 SLC11A1 MAVS GH2 BID LANCL1 IL2RB HNF4G SOS2 S100Z PPP4C CCL23 STING1 PENK IFI30 CGB1 PSMD8 TPT1 FIGNL2 CD247 MET PRKCB LCN10 RHOA PPP3R2 MSR1 DEFB105B SOS1 SERPINA3 NR3C2 LRSAM1 PIK3R1 IL36A CSF2RB R3HDML IL17A DEFB135 IL20RB ADRB1 TYK2 IL38 CER1 IL4R DEFB107A PTPRC MICB BMP5 RFX5 TMSB4Y IFNA13 THRA PDGFD IL22 PPARA RABEP2 GDF5 TNFRSF14 DCK INS IFNA14 PDIA2 TNFRSF12A LOC102724971 CD40LG IL12A HLA-DOB PLA2G2A SH3BP2 DEFB4B GDF15 CRIM1 IFNA6 TNFSF13B PI15 KLRD1 PRLR MASP2 IL31 CAT NENF MBL2 FGF21 ISG20 NR1H4 OGFR LAT PTAFR TAFA2 CD8A VIPR1 MTNR1A MAP2K1 KIR3DL2 HDAC1 CD79A ROBO1 CLEC11A MYDGF IFNGR2 RXFP2 HTN1 LHB HCK TNFRSF8 RARB CTSE GDF1 A2M IL33 CRABP2 ESR2 GUCA2A NTF3 FGF11 TMSB10 S100A13 APOBEC3C ICAM1 CSH1 STAB2 IL11RA UCN3 DEFB126 TNFRSF10A ANGPT4 BMP3 DEFB129 TSHR IL6ST PYY THRB IFNA10 CCL20 CCL8 RBP5 IL2RA TGFBR1 CCL3 CTSG TXLNA GDF9 NCR1 C3AR1 PLAU KLRC2 SYK IL7 PTN KLRC4 NRG2 JAG1 IFNAR2 DEFB107B IL2 IL17D NTS GDF11 COLEC12 DEFA3 S100B NRP1 PCSK2 IGF1R SDC1 SSTR2 IL23R SEM1 DEFB106B ARG2 INHA GH1 LTA MMP12 CSF1 EIF2AK2 BPIFA2 FGF12 S100A11 GIP JAG2 AMHR2 PGLYRP4 FAM3B ANGPTL2 APOBEC3H TSHB CCN1 RBP4 MMP9 IFNA7 SKIC2 S100G LCN9 DUOX1 PAK4 TRHR RELB ANGPTL5 OXT TLR7 TCF7L2 HDGFL3 CCL4 MAPK14 BMP1 DEFB1 PMP2 DEFB121 SEMA4F PAK1 TNFRSF10B SLURP1 APLNR PTGS2 ITGAV SEMA6D IFNB1 ELN LEAP2 GLP1R LALBA IFNAR1 PROC RNASEL CXCL2 NFYC NPR3 PTGDS PGR TAPBPL TEK IFNA1 DEFB108B TRAF3 PRF1 CSH2 TXK B2M IL13RA1 C5 SFTPA1 IFNG PIK3R5 OASL LACRT CCR9 PSME1 PTGDR BPIFB3 CBL PSMD6 CTSL NRAS MASP1 DEFB105A VDR HLA-B MUC4 TNFRSF4 PROK2 NRG4 LILRB3 ADIPOQ CAMP ADM CRLF3 CHP2 PSMD11 CXCL10 FGF16 CD8B OGN CD22 CALCR NDRG1 MAP2K2 DLL4 BIRC5 HSPA1B ACKR2 CD320 CMTM7 MC3R PRLH TAC1 LRP1 NR6A1 IL12RB1 CD4 IL25 TNFRSF10D FAS TNFSF11 INS-IGF2 THBS1 PLXNA3 FGF4 CYSLTR2 SEMA3G DEFA1B PSMC4 DEFB104B GDF3 GRK2 IL12B GRP CHP1 LIMS1 DEFB103A BECN1 IL34 LTBP1 HLA-DRB1 TLR3 CD48 GHRH PSMC2 GALP GCGR PDK1 IKBKG SSTR1 IL9R CCR8 TNFSF13 AVP CCL14 SOD1 NRTN BMPR1A PSME2 TGFA RAF1 FSHR INSL5 REG3G NR2F6 ADRM1 BACH2 ACVR2B PROK1 TRH IFNA16 LOC102723407 PML IGK PGF LGMN NR0B2 RXFP1 AKT3 AGTR2 IGF2R CCL28 NOS1 RBP1 BTK HCST FCGR3A PLXNA4 IL1R2 CCL26 DKK1 PLXNC1 DEFB113 S100A6 CSF3 NR1D1 CLDN4 CSF3R TGFBR3 FGF17 ENG HLA-DQB1 RIGI CCL5 GBP2 TEC SEMA6B APOBEC3A ADCYAP1R1 RASGRP3 IL18 HFE FCGRT FABP9 KL MX2 ICAM2 FABP5 CCL4L1 S100A7A S100P RXFP3 IAPP TKFC APOBEC3G RETN GFAP TSLP PTGER3 SEMA3B HMOX1 CNTFR KDR CGB2 AGRP DEFB124 HTR1A CASP3 ROBO2 PTGER1 CACYBP ZYX PSMD14 PLCG2 FGFRL1 NOX5 NODAL TNFRSF18 ISG20L2 NFYB CXCR4 CD1E HLA-DRB3 GPER1 PRDX1 HLA-A GHR CMTM2 ESRRA IL17F IL23A CD244 BMP6 WFDC2 NCR2 CCL19 MAPK8 MANF CLCF1 RXRA OXTR FGF18 ANOS1 CGB7 DEFB134 LTB4R2 AIMP1 EDN1 NFATC3 IL17RC CXCL1 NFATC1 TNFRSF1B LCNL1 LYZ MC2R MAP3K8 ANGPT1 LYN CD81 DAXX FLT3LG NR4A3 IL15 NGFR SH2D1B PDIA3 MARCO BMP10 OSTN PPP3CA PLXNA2 UBR1 PTH SH2D1A TLR4 SCGB3A1 PSMD5 PTH2 CMTM1 IFNGR1 IRF9 IL2RG GDF2 RNASE7 SPAG11A PSMD4 FCGR3B FGF7 CXCR5 EDNRA PDF PTGDR2 IREB2 TNFSF14 CD40 MC4R ITGB2 FABP12 ARAF LGR5 OBP2A SEMA5B HSPA1L C5AR2 SHC1 PAK5 FGF13 NOX3 DEFB106A SOCS1 SECTM1 ANXA6 REG1A AREG IFNA5 FGF6 PPP3CC CXCL14 SRC CCL4L2 ADAR GRAP2 GNRH2 C3 TAPBP SLPI ADRB2 NMBR PIK3CD CMTM4 MLNR CCR7 ZC3HAV1 DCD PI3 INPP5D RARA BPIFA1 GSK3B IL10RA IL5RA DEFB118 FCGR2B IL21 SLC10A2 TNFRSF13B CCL3L3 STAT3 PF4 LTB4R DEFB116 NRP2 PSMD3 AQP9 BPIFB1 TNFSF18 S100A1 PSMD7 SEMA3F HRAS ABCC4 RLN1 S100A14 ERAP2 HGF IRF1 PRDX2 THPO TNFRSF11B MX1 IKBKE CXCL12 TIE1 FGFR3 PLXND1 CSPG5 SHC4 IL13 VAV3 CELA1 TNFRSF21 RAC2 CD3G NOD1 PIK3R2 CCL24 BPI INHBC FGF2 NR5A2 LTB DEFA5 PDGFC PSMD1 LTBP2 PPARG TGFB3 GPR32 GAL PPP3CB GDF6 HLA-DMA PTGER2 XCL1 HSPA5 CTLA4 CBLB PTH2R GPHB5 DEFA1 PTK2B SCTR GDF10 S100A9 CCR6 VTN

Column: sj-xlsx-7-iji-10.1177_03946320251324401.xlsx-Venn_overlap_analysis-COADREAD_AND_Prognostic_gene_NOT_Immune_gene
Genes (22): CCDC78 TNNT1 COMP UPK1A POU5F1B CDKN2A ACSL6 MMP10 KLK12 ERFE NPC1L1 CBLIF NAT16 GSDMC TSPEAR ZIC5 MMP3 GLYATL1 IBSP FOXD1 F2 NXPH4

Column: sj-xlsx-7-iji-10.1177_03946320251324401.xlsx-Venn_overlap_analysis-COADREAD_AND_Immune_gene_NOT_Prognostic_gene
Genes (58): S100A2 FGF3 RAET1L SAA2 SERPIND1 PAEP MUC5AC MIF DEFB4A UCN2 IFNE PGC FGA STC2 OLR1 CSF2 FGF20 LCN15 SEMG2 CXCL17 AMELX INHBA AZGP1 FABP6 IL36B ULBP1 ORM1 PGLYRP3 IL24 CST4 IGF2 SPP1 BMP7 DEFA6 FGF23 OBP2B AMH CRIPTO APLN CCL25 ORM2 IFNK HRG ESM1 CALCA PPBP IL36RN TNFSF9 TUBB3 CXCL5 CGB5 BPIFB2 SSTR5 ALB INSL4 PRKCG CRP IL11

Column: sj-xlsx-7-iji-10.1177_03946320251324401.xlsx-Venn_overlap_analysis-Prognostic_gene_AND_Immune_gene_NOT_COADREAD
Genes (106): SORT1 CDH1 PTH1R CRLF1 C5AR1 MPO ERAP1 IL17B CD1B CXCR6 PTPN6 AVPR2 NR5A1 MC1R PGLYRP2 GMFB EREG PDGFRA GALR3 NFKBIE NOX1 PRL VEGFB LCN12 PIK3CB CCN3 IRF3 IL22RA2 NR1H2 XCR1 FGF5 TBK1 CXCL11 BCL10 ANGPTL1 TMSB4X TMSB15A EPO NUDT6 RARG TNFRSF17 CNTF PSME3 IL13RA2 SP1 HSPA1A LTBP3 ACTG1 LEP GCG QRFP MALT1 TPM2 FABP4 WNT5A RETNLB IFNLR1 LTBR PLXNB3 ANGPTL4 CXCL9 HSPA4 C8G FABP3 DDX17 F2RL1 INHBB TNF BMPR1B GLP2R CD1A MR1 AP3B1 LEFTY2 HAMP CXCL13 NEO1 NRG1 TNFRSF19 ACKR4 CCL22 EDNRB SEMA4B NCR3 SHC2 SEMA5A CTF1 SCT JAK1 INSL3 IL17RB KIR2DL4 TAP1 NOS2 CANX RBP7 SEMA6C CCRL2 FGF22 MAPK1 CIITA ICOS HSPA8 DEFB131B NAMPT KRAS

Column: sj-xlsx-7-iji-10.1177_03946320251324401.xlsx-Venn_overlap_analysis-COADREAD_AND_Prognostic_gene_AND_Immune_gene
Genes (6): TG ULBP2 GAST FGF19 CXCL8 S100A7

Column: sj-xlsx-8-iji-10.1177_03946320251324401.xlsx-Differential_gene-gene_name
Genes (497): FFAR4 LRTM2 FGG ACSM6 VWC2L FGB PAX7 NKX6-2 CXCL17 MAGEC1 SLC7A9 NEUROD1 LHX1 PNMT REDIC1 RPTN COL2A1 CHST13 MUC6 OR2A5 TRPM3 SEC14L4 NFE2 ADRA2C STRIT1 PROK2 KRT39 CES1 DPEP1 ABCC2 AQP3 RBP2 SLC6A2 NTF4 PCDH19 SPRR2G PLET1 VSTM2B PRB4 SLC22A8 CHST4 AHSG LCN15 AMER3 DIRAS2 PRODH2 GRID2 SP8 KRT32 HTN1 H2AC14 FGF3 HORMAD1 TTR HRG TAS2R19 UPK1A PLAAT1 FBN3 FSTL5 RASGRF1 ORM1 OR51I2 H1-4 VAX1 MTTP PKD2L2 OMG OR2AG1 WNT6 SULT1C3 H1-1 L1TD1 IL1R2 CPA4 NXPE1 EYA1 NDP ISM2 XG CLCA1 ALDH1A2 MUC21 TRIM71 F7 H4C2 XAGE2 KNDC1 KRT83 GPR82 PROKR2 ANKRD30BL H2BC17 CGB5 H2AC21 SPINK4 OR52I1 PPP2R2C TAS2R46 PCDHGA8 GMNC SAMD7 SLC38A11 HCAR2 ZIC4 H2AC4 GC KRTAP1-1 PAPOLB COL11A2 FAM217A NTSR2 SLC38A8 H4C3 APOA2 ANKRD36C GLDC HOXC13 SYNPR KRT74 CST1 UPK1B FADS6 OR2D3 CLDN6 LRRTM1 HIGD1C SULT2A1 KRT13 AQP9 KCNJ13 SP9 WNT11 FER1L6 CLSTN2 ERVFRD-1 KCTD4 CIMIP1 F2 SERPINB13 LMNTD1 IGF2 F10 LMX1A LRP2 SLC26A5 IFNK LHX3 SLC15A1 ACMSD KRTAP3-1 ZIC1 NODAL STRA6 CYP7A1 GBP7 CEL SERPINA4 CRP CCL25 B4GALNT2 GCM2 CLEC4D L1CAM HPN ATP13A5 ANXA10 TMPRSS11E IL1RAPL2 OR13H1 H4C6 CST4 GABRA4 KIR3DL3 SPMIP5 SPDYE3 TAS2R43 OR56B1 ITLN2 MT4 GPR52 F11 SOAT2 ZBTB20 BPIFA1 REG4 H2BC14 CST5 PHYHIPL H2BC3 PRSS56 CHRND HRK KRT36 MRLN H4C13 DDIT4L CAPN14 TRIM7 TNFRSF19 FLG2 HAND1 SFTPA1 H3C1 GPR22 MUC15 GALNTL6 TMEM132C MYT1 ASB15 PLXNB3 VPREB1 SPATA31G1 FGF18 TFF2 H1-5 H2BC13 SPMIP2 DLX3 TBX4 GP2 CAPN6 CHRNA7 SERPINA7 IL1B MSMB FGF20 CBLN1 KRT31 H4C4 KRT23 TAS2R50 HAO1 KCNK17 CCDC190 KLK14 WIF1 CDH16 FBXO2 C17orf78 ETDC OBP2A AMBN PATE4 KRT38 LRRTM3 LHCGR NUTM1 ANKRD45 BMPR1B OR4C6 NKX6-3 ANKUB1 OR8D4 KIF1A TDRD1 MS4A1 CLDN18 KRT6A KIR3DL1 OR2D2 CTNNA2 TAAR1 HEPHL1 KIF19 CALCB NRXN3 SPIN2A MUC5AC SEMG2 MUC2 CKLF SPDYE17 KRT33B ERICH4 PLA2G2E INSYN2B NKD1 APOB CXCL8 REG1B KRT85 COX7B2 DLX2 RAG2 H3C3 ATOH1 IGFL3 FRMPD1 IGFL4 NKX1-2 TMEM40 IVL HCAR3 KRT81 NMRK2 H1-3 S100G NDST4 CAV3 PBOV1 KRT34 H3C2 EVX1 CA6 OR2M3 NHLH2 NPSR1 H2BC10 PZP FGA KCNQ2 KRT40 M1AP CLEC3A ADAMTSL2 H3C11 ALB FGF19 VENTX SLC6A3 MUCL1 KLRC4 TAS2R31 KRT5 ASIC4 KLK6 APOA1 H3C7 GFI1 C6orf15 TAS2R13 EPHA8 RBP1 IGF2BP1 SEMG1 HOXD11 NCCRP1 CHRNA4 NELL2 DLX1 HOXC12 DLEU7 ASCL5 BEST3 OR2F1 OR52B6 OR8D1 FZD10 NOTUM CGB8 PTGDR WFDC8 ATP13A4 OBP2B DEFA5 ATP6V0A4 CERKL IGFALS ADAM20 FCAR KCNC2 CDH7 KRT84 AKR1C4 MYH7B HOXD10 RNF113B SP7 REP15 KRTAP1-3 COL9A3 OR9A4 OR6M1 INHBB CCDC195 BTBD18 TSPYL6 IQCM ZNF460 TEX101 RHBDL3 GCM1 SCT HP HCN1 MROH9 B3GNT6 GPR151 SLC22A25 H3C12 AGR2 KRT35 SLC16A7 LIPF OR6B1 HS3ST4 OR10A5 AQP5 DLX5 TAS2R30 LGALS7 KRTAP10-6 TMEM278 OTOG HEPACAM2 PRR9 MSH4 VNN2 SMIM18 RPE65 H2AC13 INSL4 TMPRSS11D RNF182 FCRL1 SERPIND1 EGF SLC5A8 SARNP REG1A NBPF19 MYBPHL KRTAP3-3 ELOA2 MYMK POU5F2 H2AC12 TAS2R3 INSL6 H4C1 RTP3 APCDD1 H2AC16 TGM6 APOC3 OR10A2 CES5A HTR2C FFAR2 PCP4 SFRP5 NOTCH2NLR NKX2-5 VNN1 TF GALNT8 BAMBI SULT1E1 CPA6 CTXND1 CPLX2 FPR2 GK3 GPR83 KRT37 PDC IGDCC3 FTCD WFDC9 SLC14A1 OR6A2 SFTPC OR10G4 POTEC GPR21 SMPX P2RX3 HSD3B1 FBXO40 PRR27 FAM177B GBX2 ACP7 MYH8 TTC29 MT3 CALML3 RGR SPINT4 PCSK1N CCDC83 MAGEB2 GSX1 TREML4 NAT16 RAB27B DKK4 CPN1 NXF3 GPR18 AGBL1 TUBA3C LIX1 PRSS48 IGFL1 KRT14
